Paper: PMC3224200
Gene lists read by software from the paper's tables and supplementary files (Rummagene). Names were converted to human gene symbols, whatever the organism studied; row order is not kept.

Column: v1.xml-Table_1-GPCRs
Genes (5): CXCR1, CXCR2, CX3CR1, CXCR4, FPR1
